Paper: PMC5704217
Gene lists read by software from the paper's tables and supplementary files (Rummagene). Names were converted to human gene symbols, whatever the organism studied; row order is not kept.

Column: genes-08-00304.nxml--Gene
Caption: likely pathogenic and novel mutations have also been found as part of this study (**Table 1**)  Table of Novel Likely Pathogenic Variants. Missense mutations had to show segregation in pedigrees of at least 3 members, two of whom had to be affected. This table does not include the novel large structural variants that are reported in previous sections. The mutations in this table have not been previously associated with IRDs to the best of our knowledgeABCA4ADGRV1BBS1CNGA3ELOVL4MYO7ANR2E3NYXOPA1PRPF31PRPF8RHORP1RP2RPGRRPGRIP1RS1USH2A
Genes (18): ABCA4 ADGRV1 BBS1 CNGA3 ELOVL4 MYO7A NR2E3 NYX OPA1 PRPF31 PRPF8 RHO RP1 RP2 RPGR RPGRIP1 RS1 USH2A
